Source: Rummagene, which extracts columns of genes from supplementary tables. Genes are given as human symbols even where the study used another organism, and not in the table's order.

Genes (5): UBR1, UBR4, UBR2, UBR5, UBR7
Column: v1.xml-Table_1-Gene_Name

Paper: PMC12551769
